Paper: PMC9887406
Gene lists read by software from the paper's tables and supplementary files (Rummagene). Names were converted to human gene symbols, whatever the organism studied; row order is not kept.

Column: vbac101.nxml--GENE
Caption: methylation, we first considered some genes known to have imprinted expression in many tissues (**Table 1**)  Known imprinted genes we looked atGNASH19dmrH19PEG10MEG3SNRPNIGF2PLAGL1
Genes (5): SNRPN, GNAS, PEG10, IGF2, PLAGL1
